Paper: PMC12661646 (part 8 of 11)
Gene lists read by software from the paper's tables and supplementary files (Rummagene). Names were converted to human gene symbols, whatever the organism studied; row order is not kept.

Column: dmm-18-052290-TableS5.xlsx-Table_S9_related_to_Fig5H-Unnamed_299; dmm-18-052290-TableS6.xlsx-Table_S9_related_to_Fig5H-Unnamed_299; dmm-18-052290-TableS7.xlsx-Table_S9_related_to_Fig5H-Unnamed_299; dmm-18-052290-TableS8.xlsx-Table_S9_related_to_Fig5H-Unnamed_299; dmm-18-052290-TableS9.xlsx-Table_S9_related_to_Fig5H-Unnamed_299
Genes (6): DCAF8, EIF3D, EMP1, MAP3K6, RASSF2, STKLD1

Column: dmm-18-052290-TableS5.xlsx-Table_S9_related_to_Fig5H-Unnamed_300; dmm-18-052290-TableS6.xlsx-Table_S9_related_to_Fig5H-Unnamed_300; dmm-18-052290-TableS7.xlsx-Table_S9_related_to_Fig5H-Unnamed_300; dmm-18-052290-TableS8.xlsx-Table_S9_related_to_Fig5H-Unnamed_300; dmm-18-052290-TableS9.xlsx-Table_S9_related_to_Fig5H-Unnamed_300
Genes (6): ACY3, DSC2, MYLK2, RPS8, SAMD5, TNRC6B

Column: dmm-18-052290-TableS5.xlsx-Table_S9_related_to_Fig5H-Unnamed_301; dmm-18-052290-TableS6.xlsx-Table_S9_related_to_Fig5H-Unnamed_301; dmm-18-052290-TableS7.xlsx-Table_S9_related_to_Fig5H-Unnamed_301; dmm-18-052290-TableS8.xlsx-Table_S9_related_to_Fig5H-Unnamed_301; dmm-18-052290-TableS9.xlsx-Table_S9_related_to_Fig5H-Unnamed_301
Genes (6): DHX34, FERMT1, IGSF3, PMM1, SERINC3, SPRN

Column: dmm-18-052290-TableS5.xlsx-Table_S9_related_to_Fig5H-Unnamed_302; dmm-18-052290-TableS6.xlsx-Table_S9_related_to_Fig5H-Unnamed_302; dmm-18-052290-TableS7.xlsx-Table_S9_related_to_Fig5H-Unnamed_302; dmm-18-052290-TableS8.xlsx-Table_S9_related_to_Fig5H-Unnamed_302; dmm-18-052290-TableS9.xlsx-Table_S9_related_to_Fig5H-Unnamed_302
Genes (6): CARS2, CCDC160, CCM2L, GPR12, MLC1, ZNF697

Column: dmm-18-052290-TableS5.xlsx-Table_S9_related_to_Fig5H-Unnamed_303; dmm-18-052290-TableS6.xlsx-Table_S9_related_to_Fig5H-Unnamed_303; dmm-18-052290-TableS7.xlsx-Table_S9_related_to_Fig5H-Unnamed_303; dmm-18-052290-TableS8.xlsx-Table_S9_related_to_Fig5H-Unnamed_303; dmm-18-052290-TableS9.xlsx-Table_S9_related_to_Fig5H-Unnamed_303
Genes (6): ABHD4, DCLK1, E2F1, GOLM1, SYT15, TUFT1

Column: dmm-18-052290-TableS5.xlsx-Table_S9_related_to_Fig5H-Unnamed_304; dmm-18-052290-TableS6.xlsx-Table_S9_related_to_Fig5H-Unnamed_304; dmm-18-052290-TableS7.xlsx-Table_S9_related_to_Fig5H-Unnamed_304; dmm-18-052290-TableS8.xlsx-Table_S9_related_to_Fig5H-Unnamed_304; dmm-18-052290-TableS9.xlsx-Table_S9_related_to_Fig5H-Unnamed_304
Genes (6): CASP12, KRABD3, MDFIC, PRMT5, SYNDIG1, ZNF687

Column: dmm-18-052290-TableS5.xlsx-Table_S9_related_to_Fig5H-Unnamed_305; dmm-18-052290-TableS6.xlsx-Table_S9_related_to_Fig5H-Unnamed_305; dmm-18-052290-TableS7.xlsx-Table_S9_related_to_Fig5H-Unnamed_305; dmm-18-052290-TableS8.xlsx-Table_S9_related_to_Fig5H-Unnamed_305; dmm-18-052290-TableS9.xlsx-Table_S9_related_to_Fig5H-Unnamed_305
Genes (6): AKT1S1, ANKRD6, PIGU, PYGL, SORT1, VASH2

Column: dmm-18-052290-TableS5.xlsx-Table_S9_related_to_Fig5H-Unnamed_306; dmm-18-052290-TableS6.xlsx-Table_S9_related_to_Fig5H-Unnamed_306; dmm-18-052290-TableS7.xlsx-Table_S9_related_to_Fig5H-Unnamed_306; dmm-18-052290-TableS8.xlsx-Table_S9_related_to_Fig5H-Unnamed_306; dmm-18-052290-TableS9.xlsx-Table_S9_related_to_Fig5H-Unnamed_306
Genes (6): CD63, CELF4, NAPG, PLEK2, SLC27A3, VIT

Column: dmm-18-052290-TableS5.xlsx-Table_S9_related_to_Fig5H-Unnamed_307; dmm-18-052290-TableS6.xlsx-Table_S9_related_to_Fig5H-Unnamed_307; dmm-18-052290-TableS7.xlsx-Table_S9_related_to_Fig5H-Unnamed_307; dmm-18-052290-TableS8.xlsx-Table_S9_related_to_Fig5H-Unnamed_307; dmm-18-052290-TableS9.xlsx-Table_S9_related_to_Fig5H-Unnamed_307
Genes (6): FHOD1, RNF125, SAMD9, SNAP47, TIMM17A, TMED8

Column: dmm-18-052290-TableS5.xlsx-Table_S9_related_to_Fig5H-Unnamed_308; dmm-18-052290-TableS6.xlsx-Table_S9_related_to_Fig5H-Unnamed_308; dmm-18-052290-TableS7.xlsx-Table_S9_related_to_Fig5H-Unnamed_308; dmm-18-052290-TableS8.xlsx-Table_S9_related_to_Fig5H-Unnamed_308; dmm-18-052290-TableS9.xlsx-Table_S9_related_to_Fig5H-Unnamed_308
Genes (6): AHSA1, ALG13, ARF1, BTF3L4, EXOC3L4, SP110

Column: dmm-18-052290-TableS5.xlsx-Table_S9_related_to_Fig5H-Unnamed_309; dmm-18-052290-TableS6.xlsx-Table_S9_related_to_Fig5H-Unnamed_309; dmm-18-052290-TableS7.xlsx-Table_S9_related_to_Fig5H-Unnamed_309; dmm-18-052290-TableS8.xlsx-Table_S9_related_to_Fig5H-Unnamed_309; dmm-18-052290-TableS9.xlsx-Table_S9_related_to_Fig5H-Unnamed_309
Genes (5): CCDC22, DAAM1, DAGLA, FAHD2B, SCYL2

Column: dmm-18-052290-TableS5.xlsx-Table_S9_related_to_Fig5H-Unnamed_310; dmm-18-052290-TableS6.xlsx-Table_S9_related_to_Fig5H-Unnamed_310; dmm-18-052290-TableS7.xlsx-Table_S9_related_to_Fig5H-Unnamed_310; dmm-18-052290-TableS8.xlsx-Table_S9_related_to_Fig5H-Unnamed_310; dmm-18-052290-TableS9.xlsx-Table_S9_related_to_Fig5H-Unnamed_310
Genes (6): CPO, ISM2, KLRC3, PHF11, PLS3, TPP2

Column: dmm-18-052290-TableS5.xlsx-Table_S9_related_to_Fig5H-Unnamed_311; dmm-18-052290-TableS6.xlsx-Table_S9_related_to_Fig5H-Unnamed_311; dmm-18-052290-TableS7.xlsx-Table_S9_related_to_Fig5H-Unnamed_311; dmm-18-052290-TableS8.xlsx-Table_S9_related_to_Fig5H-Unnamed_311; dmm-18-052290-TableS9.xlsx-Table_S9_related_to_Fig5H-Unnamed_311
Genes (6): ASB9, COL6A6, NREP, POMGNT2, SNW1, TOR1B

Column: dmm-18-052290-TableS5.xlsx-Table_S9_related_to_Fig5H-Unnamed_312; dmm-18-052290-TableS6.xlsx-Table_S9_related_to_Fig5H-Unnamed_312; dmm-18-052290-TableS7.xlsx-Table_S9_related_to_Fig5H-Unnamed_312; dmm-18-052290-TableS8.xlsx-Table_S9_related_to_Fig5H-Unnamed_312; dmm-18-052290-TableS9.xlsx-Table_S9_related_to_Fig5H-Unnamed_312
Genes (6): CDK16, CSRNP1, DERL1, DHRS7, ISCA1, TRIM59

Column: dmm-18-052290-TableS5.xlsx-Table_S9_related_to_Fig5H-Unnamed_313; dmm-18-052290-TableS6.xlsx-Table_S9_related_to_Fig5H-Unnamed_313; dmm-18-052290-TableS7.xlsx-Table_S9_related_to_Fig5H-Unnamed_313; dmm-18-052290-TableS8.xlsx-Table_S9_related_to_Fig5H-Unnamed_313; dmm-18-052290-TableS9.xlsx-Table_S9_related_to_Fig5H-Unnamed_313
Genes (6): IL33, KLRK1, RBM3, SIX4, SLC25A26, SNX14

Column: dmm-18-052290-TableS5.xlsx-Table_S9_related_to_Fig5H-Unnamed_314; dmm-18-052290-TableS6.xlsx-Table_S9_related_to_Fig5H-Unnamed_314; dmm-18-052290-TableS7.xlsx-Table_S9_related_to_Fig5H-Unnamed_314; dmm-18-052290-TableS8.xlsx-Table_S9_related_to_Fig5H-Unnamed_314; dmm-18-052290-TableS9.xlsx-Table_S9_related_to_Fig5H-Unnamed_314
Genes (5): CENPI, GALNT16, GLS2, TAGLN3, TLN1

Column: dmm-18-052290-TableS5.xlsx-Table_S9_related_to_Fig5H-Unnamed_315; dmm-18-052290-TableS6.xlsx-Table_S9_related_to_Fig5H-Unnamed_315; dmm-18-052290-TableS7.xlsx-Table_S9_related_to_Fig5H-Unnamed_315; dmm-18-052290-TableS8.xlsx-Table_S9_related_to_Fig5H-Unnamed_315; dmm-18-052290-TableS9.xlsx-Table_S9_related_to_Fig5H-Unnamed_315
Genes (5): ARMCX3, ASB2, NR1I2, TESPA1, TUBB2B

Column: dmm-18-052290-TableS5.xlsx-Table_S9_related_to_Fig5H-Unnamed_316; dmm-18-052290-TableS6.xlsx-Table_S9_related_to_Fig5H-Unnamed_316; dmm-18-052290-TableS7.xlsx-Table_S9_related_to_Fig5H-Unnamed_316; dmm-18-052290-TableS8.xlsx-Table_S9_related_to_Fig5H-Unnamed_316; dmm-18-052290-TableS9.xlsx-Table_S9_related_to_Fig5H-Unnamed_316
Genes (6): AMT, CAB39L, FASTKD5, HIF1A, MGARP, MRPS9

Column: dmm-18-052290-TableS5.xlsx-Table_S9_related_to_Fig5H-Unnamed_317; dmm-18-052290-TableS6.xlsx-Table_S9_related_to_Fig5H-Unnamed_317; dmm-18-052290-TableS7.xlsx-Table_S9_related_to_Fig5H-Unnamed_317; dmm-18-052290-TableS8.xlsx-Table_S9_related_to_Fig5H-Unnamed_317; dmm-18-052290-TableS9.xlsx-Table_S9_related_to_Fig5H-Unnamed_317
Genes (5): ARHGEF7, DGKQ, SDCBP, VPS36, ZFYVE21

Column: dmm-18-052290-TableS5.xlsx-Table_S9_related_to_Fig5H-Unnamed_318; dmm-18-052290-TableS6.xlsx-Table_S9_related_to_Fig5H-Unnamed_318; dmm-18-052290-TableS7.xlsx-Table_S9_related_to_Fig5H-Unnamed_318; dmm-18-052290-TableS8.xlsx-Table_S9_related_to_Fig5H-Unnamed_318; dmm-18-052290-TableS9.xlsx-Table_S9_related_to_Fig5H-Unnamed_318
Genes (6): CATSPERZ, CDH18, MTHFD1, SLC25A15, SUCLA2, YAP1

Column: dmm-18-052290-TableS5.xlsx-Table_S9_related_to_Fig5H-Unnamed_319; dmm-18-052290-TableS6.xlsx-Table_S9_related_to_Fig5H-Unnamed_319; dmm-18-052290-TableS7.xlsx-Table_S9_related_to_Fig5H-Unnamed_319; dmm-18-052290-TableS8.xlsx-Table_S9_related_to_Fig5H-Unnamed_319; dmm-18-052290-TableS9.xlsx-Table_S9_related_to_Fig5H-Unnamed_319
Genes (6): ADM5, GLRA1, PAPLN, SCN2A, SQOR, ZNF629

Column: dmm-18-052290-TableS5.xlsx-Table_S9_related_to_Fig5H-Unnamed_320; dmm-18-052290-TableS6.xlsx-Table_S9_related_to_Fig5H-Unnamed_320; dmm-18-052290-TableS7.xlsx-Table_S9_related_to_Fig5H-Unnamed_320; dmm-18-052290-TableS8.xlsx-Table_S9_related_to_Fig5H-Unnamed_320; dmm-18-052290-TableS9.xlsx-Table_S9_related_to_Fig5H-Unnamed_320
Genes (5): BCAR3, CORO1A, DHRS2, GAD2, TENM2

Column: dmm-18-052290-TableS5.xlsx-Table_S9_related_to_Fig5H-Unnamed_321; dmm-18-052290-TableS6.xlsx-Table_S9_related_to_Fig5H-Unnamed_321; dmm-18-052290-TableS7.xlsx-Table_S9_related_to_Fig5H-Unnamed_321; dmm-18-052290-TableS8.xlsx-Table_S9_related_to_Fig5H-Unnamed_321; dmm-18-052290-TableS9.xlsx-Table_S9_related_to_Fig5H-Unnamed_321
Genes (5): CPNE6, DCDC2, FNBP1L, PLLP, TOR1A

Column: dmm-18-052290-TableS5.xlsx-Table_S9_related_to_Fig5H-Unnamed_322; dmm-18-052290-TableS6.xlsx-Table_S9_related_to_Fig5H-Unnamed_322; dmm-18-052290-TableS7.xlsx-Table_S9_related_to_Fig5H-Unnamed_322; dmm-18-052290-TableS8.xlsx-Table_S9_related_to_Fig5H-Unnamed_322; dmm-18-052290-TableS9.xlsx-Table_S9_related_to_Fig5H-Unnamed_322
Genes (5): GARNL3, NFKBIA, PARD6A, PREB, TRIM7

Column: dmm-18-052290-TableS5.xlsx-Table_S9_related_to_Fig5H-Unnamed_323; dmm-18-052290-TableS6.xlsx-Table_S9_related_to_Fig5H-Unnamed_323; dmm-18-052290-TableS7.xlsx-Table_S9_related_to_Fig5H-Unnamed_323; dmm-18-052290-TableS8.xlsx-Table_S9_related_to_Fig5H-Unnamed_323; dmm-18-052290-TableS9.xlsx-Table_S9_related_to_Fig5H-Unnamed_323
Genes (5): EMC9, EMILIN1, GPR6, NDRG4, RABEPK

Column: dmm-18-052290-TableS5.xlsx-Table_S9_related_to_Fig5H-Unnamed_324; dmm-18-052290-TableS6.xlsx-Table_S9_related_to_Fig5H-Unnamed_324; dmm-18-052290-TableS7.xlsx-Table_S9_related_to_Fig5H-Unnamed_324; dmm-18-052290-TableS8.xlsx-Table_S9_related_to_Fig5H-Unnamed_324; dmm-18-052290-TableS9.xlsx-Table_S9_related_to_Fig5H-Unnamed_324
Genes (6): ENPP2, LANCL3, NFATC4, PLCE1, SETD6, TMEM229A

Column: dmm-18-052290-TableS5.xlsx-Table_S9_related_to_Fig5H-Unnamed_325; dmm-18-052290-TableS6.xlsx-Table_S9_related_to_Fig5H-Unnamed_325; dmm-18-052290-TableS7.xlsx-Table_S9_related_to_Fig5H-Unnamed_325; dmm-18-052290-TableS8.xlsx-Table_S9_related_to_Fig5H-Unnamed_325; dmm-18-052290-TableS9.xlsx-Table_S9_related_to_Fig5H-Unnamed_325
Genes (5): IFNA21, ITGAV, KRABD4, PLTP, SLC38A7

Column: dmm-18-052290-TableS5.xlsx-Table_S9_related_to_Fig5H-Unnamed_326; dmm-18-052290-TableS6.xlsx-Table_S9_related_to_Fig5H-Unnamed_326; dmm-18-052290-TableS7.xlsx-Table_S9_related_to_Fig5H-Unnamed_326; dmm-18-052290-TableS8.xlsx-Table_S9_related_to_Fig5H-Unnamed_326; dmm-18-052290-TableS9.xlsx-Table_S9_related_to_Fig5H-Unnamed_326
Genes (5): FRMPD3, HAS3, PARP9, TMEM63B, VSX1

Column: dmm-18-052290-TableS5.xlsx-Table_S9_related_to_Fig5H-Unnamed_327; dmm-18-052290-TableS6.xlsx-Table_S9_related_to_Fig5H-Unnamed_327; dmm-18-052290-TableS7.xlsx-Table_S9_related_to_Fig5H-Unnamed_327; dmm-18-052290-TableS8.xlsx-Table_S9_related_to_Fig5H-Unnamed_327; dmm-18-052290-TableS9.xlsx-Table_S9_related_to_Fig5H-Unnamed_327
Genes (5): ARHGAP39, PYGB, SMPD3, TMOD3, TTLL7

Column: dmm-18-052290-TableS5.xlsx-Table_S9_related_to_Fig5H-Unnamed_328; dmm-18-052290-TableS6.xlsx-Table_S9_related_to_Fig5H-Unnamed_328; dmm-18-052290-TableS7.xlsx-Table_S9_related_to_Fig5H-Unnamed_328; dmm-18-052290-TableS8.xlsx-Table_S9_related_to_Fig5H-Unnamed_328; dmm-18-052290-TableS9.xlsx-Table_S9_related_to_Fig5H-Unnamed_328
Genes (5): CMC2, GINS1, HCN4, SLC39A4, ZNF365

Column: dmm-18-052290-TableS5.xlsx-Table_S9_related_to_Fig5H-Unnamed_329; dmm-18-052290-TableS6.xlsx-Table_S9_related_to_Fig5H-Unnamed_329; dmm-18-052290-TableS7.xlsx-Table_S9_related_to_Fig5H-Unnamed_329; dmm-18-052290-TableS8.xlsx-Table_S9_related_to_Fig5H-Unnamed_329; dmm-18-052290-TableS9.xlsx-Table_S9_related_to_Fig5H-Unnamed_329
Genes (6): CD40, HERC5, IDNK, SEC14L5, SELENOP, STAT4

Column: dmm-18-052290-TableS5.xlsx-Table_S9_related_to_Fig5H-Unnamed_330; dmm-18-052290-TableS6.xlsx-Table_S9_related_to_Fig5H-Unnamed_330; dmm-18-052290-TableS7.xlsx-Table_S9_related_to_Fig5H-Unnamed_330; dmm-18-052290-TableS8.xlsx-Table_S9_related_to_Fig5H-Unnamed_330; dmm-18-052290-TableS9.xlsx-Table_S9_related_to_Fig5H-Unnamed_330
Genes (5): ADNP, ASB6, FGF2, WDR12, ZNF500

Column: dmm-18-052290-TableS5.xlsx-Table_S9_related_to_Fig5H-Unnamed_331; dmm-18-052290-TableS6.xlsx-Table_S9_related_to_Fig5H-Unnamed_331; dmm-18-052290-TableS7.xlsx-Table_S9_related_to_Fig5H-Unnamed_331; dmm-18-052290-TableS8.xlsx-Table_S9_related_to_Fig5H-Unnamed_331; dmm-18-052290-TableS9.xlsx-Table_S9_related_to_Fig5H-Unnamed_331
Genes (6): BMP2K, FPGT, GLCE, HAGHL, MSRB2, RAE1

Column: dmm-18-052290-TableS5.xlsx-Table_S9_related_to_Fig5H-Unnamed_332; dmm-18-052290-TableS6.xlsx-Table_S9_related_to_Fig5H-Unnamed_332; dmm-18-052290-TableS7.xlsx-Table_S9_related_to_Fig5H-Unnamed_332; dmm-18-052290-TableS8.xlsx-Table_S9_related_to_Fig5H-Unnamed_332; dmm-18-052290-TableS9.xlsx-Table_S9_related_to_Fig5H-Unnamed_332
Genes (5): INTS14, PARVG, PRPF6, UBFD1, ZNF215

Column: dmm-18-052290-TableS5.xlsx-Table_S9_related_to_Fig5H-Unnamed_333; dmm-18-052290-TableS6.xlsx-Table_S9_related_to_Fig5H-Unnamed_333; dmm-18-052290-TableS7.xlsx-Table_S9_related_to_Fig5H-Unnamed_333; dmm-18-052290-TableS8.xlsx-Table_S9_related_to_Fig5H-Unnamed_333; dmm-18-052290-TableS9.xlsx-Table_S9_related_to_Fig5H-Unnamed_333
Genes (5): CPPED1, FGD4, HRH3, SEMA7A, SERPING1

Column: dmm-18-052290-TableS5.xlsx-Table_S9_related_to_Fig5H-Unnamed_334; dmm-18-052290-TableS6.xlsx-Table_S9_related_to_Fig5H-Unnamed_334; dmm-18-052290-TableS7.xlsx-Table_S9_related_to_Fig5H-Unnamed_334; dmm-18-052290-TableS8.xlsx-Table_S9_related_to_Fig5H-Unnamed_334; dmm-18-052290-TableS9.xlsx-Table_S9_related_to_Fig5H-Unnamed_334
Genes (5): CAPN5, RAB20, SLCO4A1, UBL7, XYLT1

Column: dmm-18-052290-TableS5.xlsx-Table_S9_related_to_Fig5H-Unnamed_335; dmm-18-052290-TableS6.xlsx-Table_S9_related_to_Fig5H-Unnamed_335; dmm-18-052290-TableS7.xlsx-Table_S9_related_to_Fig5H-Unnamed_335; dmm-18-052290-TableS8.xlsx-Table_S9_related_to_Fig5H-Unnamed_335; dmm-18-052290-TableS9.xlsx-Table_S9_related_to_Fig5H-Unnamed_335
Genes (6): BBS7, GLB1L2, PELI2, SLC52A3, TMEM179, TMEM87A

Column: dmm-18-052290-TableS5.xlsx-Table_S9_related_to_Fig5H-Unnamed_336; dmm-18-052290-TableS6.xlsx-Table_S9_related_to_Fig5H-Unnamed_336; dmm-18-052290-TableS7.xlsx-Table_S9_related_to_Fig5H-Unnamed_336; dmm-18-052290-TableS8.xlsx-Table_S9_related_to_Fig5H-Unnamed_336; dmm-18-052290-TableS9.xlsx-Table_S9_related_to_Fig5H-Unnamed_336
Genes (5): DMXL2, PDYN, ST14, STON2, TRPC3

Column: dmm-18-052290-TableS5.xlsx-Table_S9_related_to_Fig5H-Unnamed_337; dmm-18-052290-TableS6.xlsx-Table_S9_related_to_Fig5H-Unnamed_337; dmm-18-052290-TableS7.xlsx-Table_S9_related_to_Fig5H-Unnamed_337; dmm-18-052290-TableS8.xlsx-Table_S9_related_to_Fig5H-Unnamed_337; dmm-18-052290-TableS9.xlsx-Table_S9_related_to_Fig5H-Unnamed_337
Genes (5): ACTR5, CA2, KIRREL3, NIPA2, PPP3CA

Column: dmm-18-052290-TableS5.xlsx-Table_S9_related_to_Fig5H-Unnamed_338; dmm-18-052290-TableS6.xlsx-Table_S9_related_to_Fig5H-Unnamed_338; dmm-18-052290-TableS7.xlsx-Table_S9_related_to_Fig5H-Unnamed_338; dmm-18-052290-TableS8.xlsx-Table_S9_related_to_Fig5H-Unnamed_338; dmm-18-052290-TableS9.xlsx-Table_S9_related_to_Fig5H-Unnamed_338
Genes (5): BNIP2, DNTTIP1, MPZL2, PRICKLE1, SQLE

Column: dmm-18-052290-TableS5.xlsx-Table_S9_related_to_Fig5H-Unnamed_339; dmm-18-052290-TableS6.xlsx-Table_S9_related_to_Fig5H-Unnamed_339; dmm-18-052290-TableS7.xlsx-Table_S9_related_to_Fig5H-Unnamed_339; dmm-18-052290-TableS8.xlsx-Table_S9_related_to_Fig5H-Unnamed_339; dmm-18-052290-TableS9.xlsx-Table_S9_related_to_Fig5H-Unnamed_339
Genes (5): APMAP, DCUN1D2, DNAJA4, LEPROTL1, VAMP1

Column: dmm-18-052290-TableS5.xlsx-Table_S9_related_to_Fig5H-Unnamed_340; dmm-18-052290-TableS6.xlsx-Table_S9_related_to_Fig5H-Unnamed_340; dmm-18-052290-TableS7.xlsx-Table_S9_related_to_Fig5H-Unnamed_340; dmm-18-052290-TableS8.xlsx-Table_S9_related_to_Fig5H-Unnamed_340; dmm-18-052290-TableS9.xlsx-Table_S9_related_to_Fig5H-Unnamed_340
Genes (5): CYP11A1, DCTN6, LGR5, PDK1, ZNF516

Column: dmm-18-052290-TableS5.xlsx-Table_S9_related_to_Fig5H-Unnamed_341; dmm-18-052290-TableS6.xlsx-Table_S9_related_to_Fig5H-Unnamed_341; dmm-18-052290-TableS7.xlsx-Table_S9_related_to_Fig5H-Unnamed_341; dmm-18-052290-TableS8.xlsx-Table_S9_related_to_Fig5H-Unnamed_341; dmm-18-052290-TableS9.xlsx-Table_S9_related_to_Fig5H-Unnamed_341
Genes (5): CCNO, CDH20, NABP2, PML, R3HCC1

Column: dmm-18-052290-TableS5.xlsx-Table_S9_related_to_Fig5H-Unnamed_342; dmm-18-052290-TableS6.xlsx-Table_S9_related_to_Fig5H-Unnamed_342; dmm-18-052290-TableS7.xlsx-Table_S9_related_to_Fig5H-Unnamed_342; dmm-18-052290-TableS8.xlsx-Table_S9_related_to_Fig5H-Unnamed_342; dmm-18-052290-TableS9.xlsx-Table_S9_related_to_Fig5H-Unnamed_342
Genes (5): ABHD2, ADNP2, GALNT6, MED21, SNRNP70

Column: dmm-18-052290-TableS5.xlsx-Table_S9_related_to_Fig5H-Unnamed_343; dmm-18-052290-TableS6.xlsx-Table_S9_related_to_Fig5H-Unnamed_343; dmm-18-052290-TableS7.xlsx-Table_S9_related_to_Fig5H-Unnamed_343; dmm-18-052290-TableS8.xlsx-Table_S9_related_to_Fig5H-Unnamed_343; dmm-18-052290-TableS9.xlsx-Table_S9_related_to_Fig5H-Unnamed_343
Genes (5): LYL1, MR1, NOL4, VPS33A, ZCCHC2

Column: dmm-18-052290-TableS5.xlsx-Table_S9_related_to_Fig5H-Unnamed_344; dmm-18-052290-TableS6.xlsx-Table_S9_related_to_Fig5H-Unnamed_344; dmm-18-052290-TableS7.xlsx-Table_S9_related_to_Fig5H-Unnamed_344; dmm-18-052290-TableS8.xlsx-Table_S9_related_to_Fig5H-Unnamed_344; dmm-18-052290-TableS9.xlsx-Table_S9_related_to_Fig5H-Unnamed_344
Genes (5): CDYL, ERBB2, NOVA1, RIOK3, TNNT1

Column: dmm-18-052290-TableS5.xlsx-Table_S9_related_to_Fig5H-Unnamed_345; dmm-18-052290-TableS6.xlsx-Table_S9_related_to_Fig5H-Unnamed_345; dmm-18-052290-TableS7.xlsx-Table_S9_related_to_Fig5H-Unnamed_345; dmm-18-052290-TableS8.xlsx-Table_S9_related_to_Fig5H-Unnamed_345; dmm-18-052290-TableS9.xlsx-Table_S9_related_to_Fig5H-Unnamed_345
Genes (5): CLGN, FKBP10, HMG20A, RASAL3, TBL1X

Column: dmm-18-052290-TableS5.xlsx-Table_S9_related_to_Fig5H-Unnamed_346; dmm-18-052290-TableS6.xlsx-Table_S9_related_to_Fig5H-Unnamed_346; dmm-18-052290-TableS7.xlsx-Table_S9_related_to_Fig5H-Unnamed_346; dmm-18-052290-TableS8.xlsx-Table_S9_related_to_Fig5H-Unnamed_346; dmm-18-052290-TableS9.xlsx-Table_S9_related_to_Fig5H-Unnamed_346
Genes (5): ABCC12, DPP9, GPR143, NMRAL1, PIAS4

Column: dmm-18-052290-TableS5.xlsx-Table_S9_related_to_Fig5H-Unnamed_347; dmm-18-052290-TableS6.xlsx-Table_S9_related_to_Fig5H-Unnamed_347; dmm-18-052290-TableS7.xlsx-Table_S9_related_to_Fig5H-Unnamed_347; dmm-18-052290-TableS8.xlsx-Table_S9_related_to_Fig5H-Unnamed_347; dmm-18-052290-TableS9.xlsx-Table_S9_related_to_Fig5H-Unnamed_347
Genes (5): EMP3, ING1, KATNB1, MID1, NKG7

Column: dmm-18-052290-TableS5.xlsx-Table_S9_related_to_Fig5H-Unnamed_348; dmm-18-052290-TableS6.xlsx-Table_S9_related_to_Fig5H-Unnamed_348; dmm-18-052290-TableS7.xlsx-Table_S9_related_to_Fig5H-Unnamed_348; dmm-18-052290-TableS8.xlsx-Table_S9_related_to_Fig5H-Unnamed_348; dmm-18-052290-TableS9.xlsx-Table_S9_related_to_Fig5H-Unnamed_348
Genes (5): ADPRHL1, CD33, COPS3, PRPS2, RPS11

Column: dmm-18-052290-TableS5.xlsx-Table_S9_related_to_Fig5H-Unnamed_349; dmm-18-052290-TableS6.xlsx-Table_S9_related_to_Fig5H-Unnamed_349; dmm-18-052290-TableS7.xlsx-Table_S9_related_to_Fig5H-Unnamed_349; dmm-18-052290-TableS8.xlsx-Table_S9_related_to_Fig5H-Unnamed_349; dmm-18-052290-TableS9.xlsx-Table_S9_related_to_Fig5H-Unnamed_349
Genes (5): CHRDL1, MEIS3, RHBDL3, ROBO3, SH3BGRL3

Column: dmm-18-052290-TableS5.xlsx-Table_S9_related_to_Fig5H-Unnamed_350; dmm-18-052290-TableS6.xlsx-Table_S9_related_to_Fig5H-Unnamed_350; dmm-18-052290-TableS7.xlsx-Table_S9_related_to_Fig5H-Unnamed_350; dmm-18-052290-TableS8.xlsx-Table_S9_related_to_Fig5H-Unnamed_350; dmm-18-052290-TableS9.xlsx-Table_S9_related_to_Fig5H-Unnamed_350
Genes (5): AFG3L2, BTG3, MOB3C, PLP2, PTPRS

Column: dmm-18-052290-TableS5.xlsx-Table_S9_related_to_Fig5H-Unnamed_351; dmm-18-052290-TableS6.xlsx-Table_S9_related_to_Fig5H-Unnamed_351; dmm-18-052290-TableS7.xlsx-Table_S9_related_to_Fig5H-Unnamed_351; dmm-18-052290-TableS8.xlsx-Table_S9_related_to_Fig5H-Unnamed_351; dmm-18-052290-TableS9.xlsx-Table_S9_related_to_Fig5H-Unnamed_351
Genes (5): RABGEF1, SLC44A3, SMARCA1, SYNGR4, TTYH2

Column: dmm-18-052290-TableS5.xlsx-Table_S9_related_to_Fig5H-Unnamed_352; dmm-18-052290-TableS6.xlsx-Table_S9_related_to_Fig5H-Unnamed_352; dmm-18-052290-TableS7.xlsx-Table_S9_related_to_Fig5H-Unnamed_352; dmm-18-052290-TableS8.xlsx-Table_S9_related_to_Fig5H-Unnamed_352; dmm-18-052290-TableS9.xlsx-Table_S9_related_to_Fig5H-Unnamed_352
Genes (5): ALDH9A1, CLEC11A, OXNAD1, RBBP7, RNF157

Column: dmm-18-052290-TableS5.xlsx-Table_S9_related_to_Fig5H-Unnamed_353; dmm-18-052290-TableS6.xlsx-Table_S9_related_to_Fig5H-Unnamed_353; dmm-18-052290-TableS7.xlsx-Table_S9_related_to_Fig5H-Unnamed_353; dmm-18-052290-TableS8.xlsx-Table_S9_related_to_Fig5H-Unnamed_353; dmm-18-052290-TableS9.xlsx-Table_S9_related_to_Fig5H-Unnamed_353
Genes (5): MCL1, PHEX, PLA2G4C, PPM1J, STAC2

Column: dmm-18-052290-TableS5.xlsx-Table_S9_related_to_Fig5H-Unnamed_354; dmm-18-052290-TableS6.xlsx-Table_S9_related_to_Fig5H-Unnamed_354; dmm-18-052290-TableS7.xlsx-Table_S9_related_to_Fig5H-Unnamed_354; dmm-18-052290-TableS8.xlsx-Table_S9_related_to_Fig5H-Unnamed_354; dmm-18-052290-TableS9.xlsx-Table_S9_related_to_Fig5H-Unnamed_354
Genes (5): PIP5K1A, RAB3D, USP11, VPS37A, ZFP14

Column: dmm-18-052290-TableS5.xlsx-Table_S9_related_to_Fig5H-Unnamed_355; dmm-18-052290-TableS6.xlsx-Table_S9_related_to_Fig5H-Unnamed_355; dmm-18-052290-TableS7.xlsx-Table_S9_related_to_Fig5H-Unnamed_355; dmm-18-052290-TableS8.xlsx-Table_S9_related_to_Fig5H-Unnamed_355; dmm-18-052290-TableS9.xlsx-Table_S9_related_to_Fig5H-Unnamed_355
Genes (5): CDK20, DYRK3, KCNN1, SAE1, TIMP1

Column: dmm-18-052290-TableS5.xlsx-Table_S9_related_to_Fig5H-Unnamed_356; dmm-18-052290-TableS6.xlsx-Table_S9_related_to_Fig5H-Unnamed_356; dmm-18-052290-TableS7.xlsx-Table_S9_related_to_Fig5H-Unnamed_356; dmm-18-052290-TableS8.xlsx-Table_S9_related_to_Fig5H-Unnamed_356; dmm-18-052290-TableS9.xlsx-Table_S9_related_to_Fig5H-Unnamed_356
Genes (5): GABRE, LSR, PRKACB, RAB13, TDRD9

Column: dmm-18-052290-TableS5.xlsx-Table_S9_related_to_Fig5H-Unnamed_357; dmm-18-052290-TableS6.xlsx-Table_S9_related_to_Fig5H-Unnamed_357; dmm-18-052290-TableS7.xlsx-Table_S9_related_to_Fig5H-Unnamed_357; dmm-18-052290-TableS8.xlsx-Table_S9_related_to_Fig5H-Unnamed_357; dmm-18-052290-TableS9.xlsx-Table_S9_related_to_Fig5H-Unnamed_357
Genes (5): PIGK, RIT1, SAMD8, SCN1B, SYTL4

Column: dmm-18-052290-TableS5.xlsx-Table_S9_related_to_Fig5H-Unnamed_358; dmm-18-052290-TableS6.xlsx-Table_S9_related_to_Fig5H-Unnamed_358; dmm-18-052290-TableS7.xlsx-Table_S9_related_to_Fig5H-Unnamed_358; dmm-18-052290-TableS8.xlsx-Table_S9_related_to_Fig5H-Unnamed_358; dmm-18-052290-TableS9.xlsx-Table_S9_related_to_Fig5H-Unnamed_358
Genes (5): BAG4, CDK6, EPHX1, PSMA5, TAF7L

Column: dmm-18-052290-TableS5.xlsx-Table_S9_related_to_Fig5H-Unnamed_359; dmm-18-052290-TableS6.xlsx-Table_S9_related_to_Fig5H-Unnamed_359; dmm-18-052290-TableS7.xlsx-Table_S9_related_to_Fig5H-Unnamed_359; dmm-18-052290-TableS8.xlsx-Table_S9_related_to_Fig5H-Unnamed_359; dmm-18-052290-TableS9.xlsx-Table_S9_related_to_Fig5H-Unnamed_359
Genes (5): ATAD2, CELSR2, GALM, LMBR1, TNFSF13B

Column: dmm-18-052290-TableS5.xlsx-Table_S9_related_to_Fig5H-Unnamed_360; dmm-18-052290-TableS6.xlsx-Table_S9_related_to_Fig5H-Unnamed_360; dmm-18-052290-TableS7.xlsx-Table_S9_related_to_Fig5H-Unnamed_360; dmm-18-052290-TableS8.xlsx-Table_S9_related_to_Fig5H-Unnamed_360; dmm-18-052290-TableS9.xlsx-Table_S9_related_to_Fig5H-Unnamed_360
Genes (5): ATP1B1, CPED1, HSPD1, HTR5A, KLF5

Column: dmm-18-052290-TableS5.xlsx-Table_S9_related_to_Fig5H-Unnamed_361; dmm-18-052290-TableS6.xlsx-Table_S9_related_to_Fig5H-Unnamed_361; dmm-18-052290-TableS7.xlsx-Table_S9_related_to_Fig5H-Unnamed_361; dmm-18-052290-TableS8.xlsx-Table_S9_related_to_Fig5H-Unnamed_361; dmm-18-052290-TableS9.xlsx-Table_S9_related_to_Fig5H-Unnamed_361
Genes (5): CHN2, DHRS4, HMCN1, TSC22D1, VGLL4

Column: dmm-18-052290-TableS5.xlsx-Table_S9_related_to_Fig5H-Unnamed_362; dmm-18-052290-TableS6.xlsx-Table_S9_related_to_Fig5H-Unnamed_362; dmm-18-052290-TableS7.xlsx-Table_S9_related_to_Fig5H-Unnamed_362; dmm-18-052290-TableS8.xlsx-Table_S9_related_to_Fig5H-Unnamed_362; dmm-18-052290-TableS9.xlsx-Table_S9_related_to_Fig5H-Unnamed_362
Genes (5): CACNA2D3, LIMD1, NPTX2, OLFM4, SYT2

Column: dmm-18-052290-TableS5.xlsx-Table_S9_related_to_Fig5H-Unnamed_363; dmm-18-052290-TableS6.xlsx-Table_S9_related_to_Fig5H-Unnamed_363; dmm-18-052290-TableS7.xlsx-Table_S9_related_to_Fig5H-Unnamed_363; dmm-18-052290-TableS8.xlsx-Table_S9_related_to_Fig5H-Unnamed_363; dmm-18-052290-TableS9.xlsx-Table_S9_related_to_Fig5H-Unnamed_363
Genes (5): AIMP2, CALM2, HSF4, LPP, PANK4

Column: dmm-18-052290-TableS5.xlsx-Table_S9_related_to_Fig5H-Unnamed_364; dmm-18-052290-TableS6.xlsx-Table_S9_related_to_Fig5H-Unnamed_364; dmm-18-052290-TableS7.xlsx-Table_S9_related_to_Fig5H-Unnamed_364; dmm-18-052290-TableS8.xlsx-Table_S9_related_to_Fig5H-Unnamed_364; dmm-18-052290-TableS9.xlsx-Table_S9_related_to_Fig5H-Unnamed_364
Genes (5): DDIT4L, MAPK3, PPP1R17, RADIL, WDPCP

Column: dmm-18-052290-TableS5.xlsx-Table_S9_related_to_Fig5H-Unnamed_365; dmm-18-052290-TableS6.xlsx-Table_S9_related_to_Fig5H-Unnamed_365; dmm-18-052290-TableS7.xlsx-Table_S9_related_to_Fig5H-Unnamed_365; dmm-18-052290-TableS8.xlsx-Table_S9_related_to_Fig5H-Unnamed_365; dmm-18-052290-TableS9.xlsx-Table_S9_related_to_Fig5H-Unnamed_365
Genes (5): CLDN15, FBLN7, PDGFC, UBXN11, ZNF821

Column: dmm-18-052290-TableS5.xlsx-Table_S9_related_to_Fig5H-Unnamed_366; dmm-18-052290-TableS6.xlsx-Table_S9_related_to_Fig5H-Unnamed_366; dmm-18-052290-TableS7.xlsx-Table_S9_related_to_Fig5H-Unnamed_366; dmm-18-052290-TableS8.xlsx-Table_S9_related_to_Fig5H-Unnamed_366; dmm-18-052290-TableS9.xlsx-Table_S9_related_to_Fig5H-Unnamed_366
Genes (5): GLCCI1, LRRC43, SCN1A, TNIP1, WDR59

Column: dmm-18-052290-TableS5.xlsx-Table_S9_related_to_Fig5H-Unnamed_367; dmm-18-052290-TableS6.xlsx-Table_S9_related_to_Fig5H-Unnamed_367; dmm-18-052290-TableS7.xlsx-Table_S9_related_to_Fig5H-Unnamed_367; dmm-18-052290-TableS8.xlsx-Table_S9_related_to_Fig5H-Unnamed_367; dmm-18-052290-TableS9.xlsx-Table_S9_related_to_Fig5H-Unnamed_367
Genes (5): CRISPLD2, PKD1L1, PPP1R18, SFRP4, ZNF385B

Column: dmm-18-052290-TableS5.xlsx-Table_S9_related_to_Fig5H-Unnamed_368; dmm-18-052290-TableS6.xlsx-Table_S9_related_to_Fig5H-Unnamed_368; dmm-18-052290-TableS7.xlsx-Table_S9_related_to_Fig5H-Unnamed_368; dmm-18-052290-TableS8.xlsx-Table_S9_related_to_Fig5H-Unnamed_368; dmm-18-052290-TableS9.xlsx-Table_S9_related_to_Fig5H-Unnamed_368
Genes (5): FBXO31, GPR6, POU6F2, PTH2R, ZSCAN12

Column: dmm-18-052290-TableS5.xlsx-Table_S9_related_to_Fig5H-Unnamed_369; dmm-18-052290-TableS6.xlsx-Table_S9_related_to_Fig5H-Unnamed_369; dmm-18-052290-TableS7.xlsx-Table_S9_related_to_Fig5H-Unnamed_369; dmm-18-052290-TableS8.xlsx-Table_S9_related_to_Fig5H-Unnamed_369; dmm-18-052290-TableS9.xlsx-Table_S9_related_to_Fig5H-Unnamed_369
Genes (5): ARHGAP18, DYNC1LI1, EEF2K, GIMAP2, WNT9B

Column: dmm-18-052290-TableS5.xlsx-Table_S9_related_to_Fig5H-Unnamed_371; dmm-18-052290-TableS6.xlsx-Table_S9_related_to_Fig5H-Unnamed_371; dmm-18-052290-TableS7.xlsx-Table_S9_related_to_Fig5H-Unnamed_371; dmm-18-052290-TableS8.xlsx-Table_S9_related_to_Fig5H-Unnamed_371; dmm-18-052290-TableS9.xlsx-Table_S9_related_to_Fig5H-Unnamed_371
Genes (5): ASPN, CHAF1B, GGA2, GNA12, STXBP5L
